Source: Rummagene, which extracts columns of genes from supplementary tables. Genes are given as human symbols even where the study used another organism, and not in the table's order.

Genes (1208): TXNDC15 FAM3D ECI2 PRSS57 ANGPT2 FCN3 SFTPD MTIF3 APP RAB21 TAX1BP3 LYPD3 ITPA TINAGL1 RSPO2 ANXA5 FKBP1B MMP8 NCF1 ASIP SCARF2 RNASE2 CHRDL2 COL6A3 CST5 STARD5 PMEL SERPIND1 GLRX CD46 CPOX HS6ST3 S100A2 PLA2R1 ACADVL GPC5 ENG FLRT2 NOTCH3 SLAMF7 GCA SPARCL1 FABP2 NAGK CD109 B3GAT3 CXCL1 CTSE CX3CL1 ANGPTL4 MXRA7 AFM MANSC4 TXNDC12 APOL1 PPM1A A2ML1 EPHA10 RBP1 GXYLT1 CHAD HINT1 KIRREL2 SFTPB REN CR1 OAF RBP7 CCT5 GPC1 IRF3 GSTM1 EPHB2 OLFM1 NAPG COLEC12 PXDN CDH17 CROT KIAA1549L RET SAR1A PLG GUCA2B SELENOW PGLYRP3 POFUT1 IDUA C1QTNF3 ACAN PDCD5 IGFBP7 ATXN3 F11 CBL TSTD1 TMED2 ADGRG1 EFNA5 SERPINA12 DTYMK AMY2B PSG4 HIBCH DNAJC10 NOG FUT3 PCOLCE ACAP2 ROR2 ANXA7 PPIC TNFAIP8 ROR1 PRCP FUT5 NUDT2 IL12B MPO TREML2 MTHFD1 QPCTL CLEC1B APOE PGLS HEBP1 TYMP PHPT1 B3GNT2 ADAMTSL1 TREM2 NPTX2 PROS1 DECR1 SELENOM NAAA UST NPTXR ITLN1 NT5E CRHBP SAT2 NEO1 TPP1 CRTAC1 UGT1A6 TGFBR3 MYO6 MAN1C1 TLR3 FCRL4 CLEC4C EPHA2 GFRAL PEBP1 FBLN5 COL6A2 CHST4 HMBS EPHB4 CST1 NT5C KL COCH GLCE MUC16 RNASE3 NETO1 MFNG ECM1 KLK15 JAG1 PYY MTAP PDGFD F13B LRP11 GSTZ1 HBZ CDCP1 GLRX2 CLSTN2 NECTIN2 TPSAB1 PDXK TXNDC5 PIN1 FAH SCARA5 MRC2 KRT1 CD58 FUT8 PNP AKR1A1 TNFSF8 FOLR2 LDLRAP1 DTD2 LMAN2 AKT1 CDNF CTSF PSMB4 PIP CHST9 A4GALT MTHFSD MATN2 SPINK2 CA10 PNKP DDOST NADK GREM2 SECTM1 LGALSL PRKCA PPID LTBP4 PDLIM1 GSTP1 HP FCN2 CCL25 PARK7 CRIPTO CTSV EPHA4 SERPINB8 IL16 CA6 CLMP QDPR SPINT1 NISCH SERPINA11 FAHD1 ALPG PDIA5 IFNAR1 TPST1 PPCS CA3 LRRC4C DPEP2 LGALS9 KREMEN1 SIGLEC12 ITIH3 MFGE8 FAM177A1 CCL8 ITIH4 HAVCR2 GSN MAPKAPK2 CALCB PAK4 DKK1 BLVRA RNASE6 PRKCSH CPM LRIG3 CAPN2 F7 TNR ENPEP MMP10 ST6GALNAC2 CBLN4 NUCB1 IL20RA VWA2 CRKL TALDO1 ENO3 LGMN FSTL1 TARS1 PSG1 ANG GNPTG BST1 ANXA11 TLR1 NTN1 RTP4 B4GALT7 DDAH1 SRL SIGLEC9 ADAMTS5 SCO2 ASPH NEGR1 TRIP10 IL17RD REG3G PLCG2 PLD3 PDE5A VPS4A IL2RA CTSH ANGPTL1 WFDC2 ADH1A EFNB2 CFH ST6GALNAC6 PGLYRP2 CXCL11 MMP7 PCK1 IGLL1 SIRPB1 PSG5 FGL1 CPNE1 XCL2 TMEM132A COMP SPSB1 NFASC SWAP70 CNDP1 NTN4 RELT SPARC NT5C3A HSPG2 SPOCK3 PAM SPOCK2 SFRP4 UPP1 PREP RHOC VTI1B CD48 ARHGEF25 CHST12 DUSP28 SIGLEC5 AMY2A PIGR CACYBP H6PD MSR1 REG1A CFHR2 FJX1 TMEM132B C5 FBLN1 HRG SPINT3 REG4 ADSS1 ERAP2 AKR1C3 SPINT2 BPNT2 NPNT DLK1 CXCL16 ENPP7 LCT TFF2 EGF SCGB3A1 GAS6 TIE1 AIF1L FGFBP3 ISG15 CD59 THSD1 DLL4 CTSS NID2 SORD CST4 CR2 PTGFRN FH DNAJA4 CCL7 FCRL6 PRKCB METTL24 ADH6 TNC ANTXR2 LAMC2 MBL2 FETUB RGMB HGFAC GM2A PTPRS PPIF SRA1 ADA2 EFNA4 MDGA1 ANPEP MANEA GALNT16 PSG3 OVCA2 MAPK3 ATP1B2 VEGFC CYB5D2 UXS1 AGRP SHH ENTPD6 DTD1 MAN1A2 SH3GLB2 APOH CLEC3B GSTM4 GOLM1 ITIH1 BTD CCDC126 PEX14 GUSB FKBP7 MAX COLEC11 GNRH2 EPHA5 PDCD6IP ARHGAP1 ERO1A CSK NUDT9 RSPO1 DCLK1 SMPD1 SMOC1 CCL17 COL6A1 C3 PCSK7 ARHGAP45 HAPLN1 ADH7 RGS10 IL17RA CRISP2 CXCL6 PFKM CD5L DPP7 KLK8 CD274 PTGR3 AMBP MATN3 IL6R ENGASE GUK1 FGG C1QTNF5 FCGR2B NMT2 C1S B4GALT1 ANGPTL3 SELPLG ESAM RARRES2 IRAG1 NOTCH1 INHBA GNLY HEXB PCSK1 LAP3 ST8SIA6 TNFRSF17 FAM20B AOC1 SHBG FCGR3B AGFG1 CYB5R2 SMAP1 GMPR SH3BGRL3 TRABD2A MINPP1 APOC3 WFDC1 GPX7 MFAP2 APOA5 IGLON5 DUT CHI3L1 LY9 SEMA5A POGLUT1 RECQL TNFRSF1B HNRNPAB HADH IGSF8 MMP2 CPN2 MCL1 PDHX KPNA6 CEMIP2 ITIH5 PLCG1 S100A6 MATN4 FGFR1 CCL22 NTM IGFBP2 NQO1 CD33 PGD S100A12 ARL3 ART4 SPINK1 PRDX3 TBL2 CCDC134 ESD NOTUM TLL1 PSG7 CD36 VAV1 TNFSF14 PKM PMM2 ST3GAL6 TP53I3 CLINT1 A1BG CD14 PLAUR APOL3 MAP3K3 RMDN1 CHKB MTHFS ARHGAP25 ALDOC CFHR1 TIRAP TNFRSF1A IL18R1 CLEC12A COL2A1 GFRA2 AKR7A3 ADM PTPRJ BPNT1 NUDT5 MANF ARFIP1 SEMA3G CRP DKK3 B3GNT8 PTGR1 NAPA STAT3 CRELD1 VWC2 IL1R2 ADGRF5 CDON PILRA GNPNAT1 GLTPD2 IL5RA SNUPN HPGDS PRDX1 IDI2 LUM SELP GRHPR IGDCC4 LYN CBR3 COQ8B SIRPG PPT1 NSFL1C RSPO4 FLRT3 BTN3A3 INPP5B IGFBP6 IL1RN APOC1 PSMD9 IGF2R PPIE TAFA5 BOLA1 IL1RAP SOD3 GMFG GKN2 AKR7A2 EBI3 ACYP2 NTRK2 C1QTNF9 RNASE1 C6 COL15A1 SBDS HS3ST3A1 LGR5 CFHR4 BDH2 FGFR3 EIF4B BPIFB1 GFRA1 ADIPOQ CD300A TAPBPL SRGN CMPK1 MMP1 UCMA KIFBP SIRPA NELL1 PLAU ENPP6 ALAD ACTN1 FAM171B CALCOCO2 MSMB NTNG1 SEMA4D CD68 ICOSLG TIMP3 ACP6 CD200 KNG1 PCYOX1 CRABP2 WARS1 SLPI CST3 LAYN APOBEC3G CADM1 RSPO3 FCRL1 ARRB1 F2 SIGLEC15 APCS CRYZ POR TMEM132C DNER UBLCP1 LRP8 TNFRSF10D SERPINA9 CCN4 PEAR1 PLXNA4 GCLM SPON1 LYVE1 TESC TEK TCL1A ASPN TNFRSF11B ANXA1 SEMA3C SLITRK5 LRP4 TIMP4 MMP12 SERPINH1 GSTA1 NCAN ADK NAGPA SPINK4 RNASET2 SIGLEC6 GSTM3 HARS1 FAS FCMR HDHD2 NUDT12 CLSTN1 CLPS VSIR GPD1 CA1 SEMA6B PROK2 ENPP5 TNFRSF21 PSAT1 CRLF1 LRPAP1 TAC1 GDF15 IHH CD248 DSCAM ICAM1 TGFBI MESD EPHB1 LMAN2L THG1L EDIL3 PDGFRL PTPRU IL17B HTATIP2 HAVCR1 UBASH3B CCDC50 ACVRL1 C1orf56 EGFR PF4 TMEFF1 IDH1 DPEP1 IBSP QPCT DARS2 MLN CRK PRDX6 EVL SEMA3E LIFR PLAT CPB2 MMP19 CLEC4G GC PNLIPRP2 PCDH9 APLP2 FMOD SERPINB13 LY75 C1QC MRC1 CAPG INHBC SIGLEC7 GALNT13 APRT CNP CNRIP1 S100A16 AKR1C4 RCN3 KDR NPW KLK10 LRRC15 NID1 SERPINA4 VWA1 B4GALT2 TYRO3 SMOC2 UBE2K STX8 PLXNA1 YWHAB PLXNB2 LBP SERPINB1 CFHR5 IL36R PSAPL1 ERBB3 HS3ST3B1 CRISPLD2 EMILIN3 IMPA1 MST1 BMP1 PYGL FABP1 IGSF3 CREG1 HSPA13 CTSZ ASAH2 APMAP SMPDL3A STX18 FST APOA4 GAA FN1 SLAMF6 RNPEP FAM151A DNAJB4 PLEKHA1 ARF4 BCAM IGFLR1 CNTN1 C7 AGRN ADAM22 SIGLEC14 FAM3B AKR1B1 CCN5 CASP3 FAM20A DNAJB11 LECT2 NME2 MET GBP2 RAB2A CNTN4 PF4V1 ITIH2 RDX SPHK1 JAM3 DARS1 CD209 FHIT FAF2 FGF7 SVEP1 PIANP LGALS3 DCTD SCUBE1 RETN C9 SERPINE1 ACP5 IL10RB RNASE4 PRXL2A RIDA FCGR3A TBC1D5 C8G OXT MDGA2 CSF1R GSR UNC5B NQO2 CXCL10 LARGE1 UNC5C TMEM132D ADH1C MAPK9 CADM2 CXCL2 IL33R IL18BP CPQ GZMK TCN2 TNFSF12 CPA4 GABARAPL2 CA13 USP15 CLIC5 MFAP4 DPT RIPK2 SERPINA3 AMPD2 HSPB1 ADPRS HEXIM1 YWHAZ HAGH CD177 SHANK3 SAA4 UGDH ICAM5 TPSB2 SERPING1 NRP2 RTN4R AGT NANS GLUL SPON2 CHST11 NAXE SEMA4A NPTX1 CPXM1 DAPP1 ASGR1 ERAP1 CST2 PDCD1LG2 LRIG1 CEL FCGR2A ZFAND1 NCK2 NTF3 SEZ6L CD300C PROC ACAA1 DSC2 IL7R GPNMB UROD KLK11 TCN1 REG3A RARRES1 MAN2B2 BPGM ADAM23 CAMP FCN1 COL9A1 CD86 PCDH10 ACE ALCAM ENTPD5 ATRN BCHE GGH MIA KLK13 CRTAM TFF1 HDGF ROBO1 DDX19A LIPN SLIT2 SEMA6A EDAR TNFSF15 B4GALT6 KLKB1 VNN2 TRIL DMKN PENK UGT1A1 VIT PPIH IGF1R DSG2 ALDH3A1 CST7 MXRA8 LAG3 TNFAIP6 PRSS27 CD55 S100A4 IFNLR1 ENTPD1 PTGDS CBLN1 RBM17 MANBA NPPB SPINK7 MAPK12 TMEM190 CREB3L4 CSF2RB CLEC11A P4HB ASF1A BMPER SCG3 HK3 NTRK3 ERLEC1 PRSS8 FCER2 GRAMD1C CD8A IL23R FCRLB IL2RB ISLR2 AHSG PLCB1 CNTN2 ANXA2 AMY1A PGP CHMP2B REG1B TPT1 POFUT3 THBS2 PLTP CBR1 NRP1 LANCL1 ARSK CP PLA2G2A AK1 LONP1 FRZB LEFTY2 LTA4H POMGNT2 SERPINA5 GHR AZGP1 MX1 AMIGO2 ST3GAL1 PLXND1 C1QL1 MYOC LRRC32 CFI SAA2 GBP1 FAIM POSTN DYNLL2 LINGO1 DOK2 CNTN5 GRN PKDCC TPI1 THBS4 GLIPR2 GSS DLK2 VOPP1 DBI STX7 PTN VTA1 NEK7 AK2 POGLUT3 KLB F5 C11orf68 QSOX2 HS6ST1 IL6ST BLVRB KLK14 XPNPEP1 ALPP STAMBP TBCB PPIL1 ASL FKBP4 PSG9 SPATA20 SFRP1 IL22RA2 CXCL12 MAPRE1 SH3BGRL2 C4BPA EFEMP1 ACP1 TEPSIN CPB1 BCAN FASN TREM1 SPINK6 NCAM1 TXNL4B BOC CAT DDX19B APEX1 ESM1 EDDM3A FREM2 CHIT1 F10 SLITRK6 GP1BA PLXNC1 TPST2 PCSK9 NAGLU FCRL3 NDST1 UNC5D PNLIPRP1 AP1G2 SHC1 TNFSF13B INHBB ADAMTSL2 FOLR3 BCAT2 SNX8 CD200R1 AKR1D1 HYAL1 ACY1 SELL LGALS3BP GAS1 PDCD6 ENO2 CNTFR COL18A1 RGMA OGN ST13 RAB6B SLITRK3 ART3 TAGLN2 PZP XXYLT1 NLGN1 PTK7 WFIKKN2 FER OLFM2 ACOT13 TRIM3 HTRA1 GSTO1 PGLYRP1 CHL1 CACNA2D3 S100A7 PCOLCE2 HHIP IL1R1 SERPINE2 IGFBP3 GPT AHCYL1 ANXA4 PDGFRB AGO3 ADGRE2 BPI HSP90B1 NME4 MMP13 VEGFA MGP NCAM2 PLEK ADH5 IL11RA KLK7 LSAMP GDI2 KYNU LEPR PGAM2 MMP9 IL15RA CLIC4
Column: mmc5.xlsx-S4-Table_S4_Plasma_Proteome-Wide_Association_Study

Genes (1292): PTPRJ FCN3 ROR2 AGER DMKN FCRLB REN ALCAM FCMR SPOCK2 HSPA13 PTGR3 PROK2 SLAMF6 AP2A2 IL2RA SCARF1 LGALS4 SPON2 TAPBPL MGAT4B PPT1 ARRB1 BST1 SEMA4A SHC1 ACP5 CCL8 DARS1 PARK7 IL27RA RGMB NEK7 CD46 DTD1 VEGFA CTSH STAMBP CBL CACNA2D3 BMPER APOE HARS1 CRYZ FLRT2 ASGR1 NPW IL36R ZFAND1 SNX8 NAGLU SERPINA9 HEXB BPI FUT8 CFI MAP3K3 FGL1 SEMA4D CRISPLD2 RNASE3 GRN GSTM1 CA10 PDHX PDGFRL KLK15 NOTCH3 ST13 RAB21 FLRT3 BPNT2 ESAM CHST11 DSG2 KLKB1 CCDC134 IL18R1 LILRA4 NQO1 AHSG CAT B4GALT7 MATN3 MFAP4 CRIPTO MMP13 SCUBE1 KLK13 IDUA TNFRSF1B SH3GLB2 LRRC15 F10 PYY WFIKKN2 CNTN2 XPNPEP1 RNPEP APOM TINAGL1 GBP1 IDH1 GLRX2 SPOCK3 FGF7 ALDOC INHBB CFHR1 IL10RB SMOC1 PGLYRP2 NAPG PMM2 PRKCB PSME2 MMP19 KIRREL2 CTSF ARSK NADK ENPEP CROT NPTX1 CLPS CCL7 DPEP2 SAA1 ACVRL1 COL6A3 SAR1A ADH7 ANXA2 F2 SMPDL3A AKR1D1 SERPINH1 LSAMP GRHPR NOG LINGO1 PLG SMOC2 APEX1 APCS CSK F13B ROBO1 CA13 GLRX MATN4 CPB2 CAPN2 MIA FGG LILRA2 IL1R2 QPCT F7 GPC1 NTM FCGR3A RGS10 AMY2B CD55 IL11RA ADPRS CD200R1 FAHD1 HEXIM1 GSS VNN2 ANPEP ADSS1 POFUT3 SERPINA10 PSG5 BCAT2 DCTD CPN2 ITPA TBL2 CTSB NUDT9 CCL14 MYOC CD14 SELP FASN CHKB TGFBR3 GAS1 DLK2 FUT3 PSG1 LRP11 HK3 PCYOX1 CNRIP1 BLVRA HRG LRRC32 KDR GP1BA DSCAM REG1A SEMA7A NT5C COMP GC PPID SOD3 BPIFB1 ARF4 CD200 DNAJB11 EFEMP1 FLII CTSV CRHBP APOBEC3G CST5 ST8SIA6 VTA1 GALNT16 SLITRK5 CD300C NAXE NOTUM DPT AGFG1 IL5RA ANXA1 ADH5 ADH1C HDHD2 ERAP2 NCR1 BDH2 DLK1 GREM2 PCDH10 EDAR SIRPA GSN VWC2 TAC1 HS6ST1 ADAM22 IGF2R IBSP NID2 PTPRS DLL1 REG3G ANGPTL4 PIN1 FSTL1 COL11A2 COCH RIPK2 IL2RB ACAN GSTA1 PDE5A C4BPA IRAG1 BCAM B4GALT2 PRTN3 TNXB PLCB1 GMFG ADAM23 AOC1 CNP FGFR3 TAPBP QPCTL SERPINA11 ACP6 CCDC50 LAYN P4HB AP1G2 DDAH1 STX8 RBM17 CPA4 SH3BGRL3 TRABD2A ADGRF5 PLXNA1 GFRA1 GSTO1 SEMA6B GAS6 PAK4 CP AGT TXNDC5 WFDC1 EPHB6 MMP1 FUT5 GXYLT1 AKR1A1 RSPO3 CFHR5 PRDX6 BOLA1 PSAPL1 KL SECTM1 A2ML1 IMPA1 SELENOM FAM171B DEFB1 VEGFC GSTM3 APP CLEC11A CLEC1B FCRL1 PDIA5 MTHFS EDIL3 C1QTNF3 LY75 GMPR2 SERPINA5 SFTPD FAM3B RAB6B GABARAPL2 ELANE GSTM4 FCRL6 AHCYL1 NAAA LRRC4C SIRPG CLSTN2 INPP5B REG4 A4GALT LMAN2 COL2A1 C1R ITIH5 ARHGAP45 SNUPN EPHA5 AIF1 SCO2 AK1 GSTP1 PCK1 NID1 ART3 REG1B CNTFR SERPING1 MTHFD1 IL17B ANG PEX14 MTAP CD177 AKR7A3 PLCG1 SFRP1 FCRL4 ATP1B2 MSMB NPPB SRA1 CLSTN1 CXCL11 FHIT TAFA5 PRDX3 CRABP2 ENPP6 ITIH3 MAPK3 CES1 EPHA10 KLB CNTN4 SLPI C6 PF4 GAA CHST4 TAGLN2 TNFAIP8 ARHGAP1 CPB1 BCHE KNG1 ARHGEF25 ASIP GBP2 SPINK7 NPTX2 IL33R DLL4 C7 LILRB1 AKR1B1 LCT ENTPD5 PCOLCE ECM1 QSOX2 NTN4 NECTIN2 CAMP SVEP1 CLIC5 LONP1 MDGA1 HS3ST3A1 CADM2 NMT2 VOPP1 CA3 PSAT1 CXCL6 TNFRSF1A SIGLEC15 LAMC2 MIF PLXNA4 CR1 HLA-DQA2 POGLUT1 ERBB3 TPSAB1 EPHA2 PPIE PPIL1 AMY2A SEMA3E DUSP28 MANSC1 PAM C3 PLXND1 S100A6 NMRAL1 ST6GALNAC2 LEPR CREG1 CHL1 AGO3 LILRB3 GSR SPINT1 AKT1 ABO DTYMK TRIP10 CHMP2B NCAM2 ECH1 BTN3A3 FJX1 ACAA1 S100A4 LAP3 HSPB1 GREM1 SFRP4 TIRAP CXCL1 TYMP COLEC11 SEMA3G SERPINA3 CDON B3GNT8 UXS1 NT5E DDX19B ADM RMDN1 MCL1 FER EGFR NUDT2 HTN3 PCSK1 OBP2B SELL ST6GALNAC6 PLXNB2 XXYLT1 EMILIN3 CST7 HTRA1 APLP2 IL12B PENK HMBS IL15RA MTHFSD UGT1A6 LGALS3 NUDT12 GUK1 LY9 FCGR2A SHMT1 S100A12 OLFM1 CPM NAP1L4 ANGPT2 APOL3 PSMD9 CCT5 CEL NTNG1 CST2 KIR2DL3 TXNL4B COQ8B TEK SERPINA1 RECQL PLD3 C2 CD274 GOLM1 CLINT1 HHIP POR ROR1 GSTZ1 C1QTNF9 PDCD1LG2 ASPN SERPINE1 FKBP7 SHH ITIH2 ACYP2 MMP9 LARGE1 CD8A LYVE1 WFDC2 SERPINB8 FABP1 PGLYRP1 ICOSLG NME2 PREP CDH17 CTSS TP53I3 ARL3 SERPINF1 FAM151A VWA1 CCL18 ENO2 PTGR1 EFNB2 APRT IFNAR1 ISLR2 ADIPOQ TIMP4 AFM DPEP1 SERPIND1 FN1 SHANK3 DTD2 CA1 CCL15 PLCG2 C9 GALNT13 RGMA NOTCH1 UGDH HDGF OGN ENTPD6 TIMP3 UGT1A1 KLK7 FCN2 SMAP1 LMAN2L COL6A1 BCAN HYAL1 BTD USP15 SERPINA4 PSMB1 TMEM132A CHST12 PSG4 HS6ST3 C5 GNRH2 VIT SIGLEC7 RDX FABP2 NME4 HSPA1A RHOC MSR1 MYO6 MFNG TBC1D5 S100A7 ACAP2 TGFBI NTRK2 ATF6B CXCL12 IL1RN ANGPTL1 CLMP GNPNAT1 MICB MST1 CTRB2 RSPO2 TNFRSF17 CREB3L4 CNDP1 CTSE PKDCC ANXA7 MFAP2 IGFBP2 NTRK3 KLK11 SLAMF7 CPQ AZGP1 THBS4 DARS2 KLK14 CDCP1 SAA2 MLN PLAUR BLVRB THG1L OLFM2 XCL2 HAVCR1 UNC5D RELT SLITRK6 RAB2A IGLON5 IL1RAP SBDS HAGH QDPR NELL1 TNFSF8 GUCA2B CTSO FAH UBE2K MUC16 HBZ PNP IL1R1 CNTNAP2 SEMA3C RBP7 ST3GAL6 TNFSF14 NPNT PROS1 LILRA6 LDLRAP1 OXT EFNA4 SCARA5 B4GALT1 C1QL1 CCL22 OAF KREMEN1 ADGRG1 YWHAZ MTIF3 FAM3D SCARF2 CRTAC1 MFGE8 ERLEC1 KIAA1549L ADA2 LILRB5 SPINK2 CD5L LGALS3BP TRIL TXNDC15 TESC GNLY SPARC CYB5R2 FST ENG IL6ST EPHB1 HPGDS TSTD1 TLL1 HSP90B1 FBLN1 CCL5 ACADVL RBP1 TNFRSF11B PZP AMIGO2 FMOD MX1 MRC1 ERO1A DDX19A CRK LECT2 FGFR1 PTGFRN PGLYRP3 UST METTL24 PXDN AMY1A CD300A CXCL2 PTGDS CX3CL1 TRIM3 ADAMTSL2 CFB GPX7 PCSK9 PRSS2 NLGN2 LTBP4 IGFBP7 TNFRSF21 AGRP B3GAT3 STX18 PDCD6 MAPRE1 TPSB2 CEMIP2 STAT3 CADM1 PCDH9 IGF1R CRISP2 ADAMTSL1 CLEC3B COLEC12 TMED2 LILRB2 IFNLR1 ACOT13 TFF1 NCK2 CACYBP LAG3 NLGN1 LYPD3 PSG9 CNTN1 EPHB4 DNER EIF4B SRL EDDM3A ENGASE ICAM5 LGR5 CXCL10 FAIM GDF15 LGALSL JAM3 TCN1 KIR2DL4 CLEC4C APMAP FRZB GCLM MATN2 AGRN RSPO4 AKR1C3 SERPINF2 FCN1 LILRA5 DYNLL2 GPT SORD BPGM RARRES1 LTA4H PIGR NRP2 TNC IL17RA CCN5 CFH SLIT2 CHRDL2 ITIH4 POSTN WARS1 IL16 MAPK9 NUDT5 PILRA PGP PRSS22 PF4V1 PGD SHBG PRSS1 TAX1BP3 CRLF1 PPIF ENTPD1 H6PD NT5C3A DPP7 NUCB1 PRCP REG3A CST4 FAF2 PROC ANXA4 EVL GHR EPHB2 ARFIP1 PPIC PRSS8 MAN2B2 ALDH3A1 FCGR3B A1BG C1orf56 ACY1 NAGK STARD5 SPINT3 ITLN1 IL23R TNFSF12 DNAJB4 COL6A2 MMP12 SIGLEC5 PEAR1 IL17RD FH APOC1 PTK7 INHBA SH3BGRL2 APOL1 KYNU ADH6 ANGPTL3 CCL25 PKM CD36 PLTP FKBP1B IL22RA2 FOLR3 DKK3 CD33 RCN3 PDXK ADK YWHAB NCAM1 SERPINE2 VPS4A HEBP1 CRKL GMPR DAPP1 FCRL3 CCN4 PRSS27 VTI1B CTSZ GLCE PTN IGFLR1 SPINT2 CNTN5 PPCS FREM2 TXNDC12 CBR3 CALCOCO2 MESD PSG7 IGSF8 ERAP1 UROD CHI3L1 RSPO1 NFASC CFHR2 NTF3 NEGR1 CHST9 RNASET2 HINT1 ASF1A SEMA6A UBASH3B VWA2 TYRO3 MICA MANBA MAN1A2 GLUL DNAJC10 GPC5 NTN1 PTPRU S100A2 MET AKR7A2 ADGRE2 TREM2 HTATIP2 SWAP70 MAX APOC3 CRELD1 MMP7 CFD TMEM132D DECR1 DUT NQO2 IHH PLAT SIGLEC6 CTRB1 C1RL SEMA5A TFF2 MMP2 SPINK4 VAV1 CD248 APOA5 ITIH1 IL7R CD59 SPATA20 C8G TNFSF15 FAM20A CR2 GRAMD1C TNFSF13B GCA ICAM1 PNLIPRP1 PLXNC1 PDGFRB MMP10 EPHA1 BOC GFRA2 CDNF IL20RA CFHR4 UBLCP1 TREM1 DOK2 ASPH SELENOW POFUT1 TPP1 CCL16 SPSB1 PDLIM1 CSF1R CYB5D2 PGLS CALCB CAPG SERPINB1 PNLIPRP2 SELPLG MXRA8 GPD1 IGFBP6 ENPP5 OVCA2 SPON1 SIGLEC9 CSF2RB LRP8 CLIC4 LRIG3 UPP1 C1S LIFR IGDCC4 ISG15 GKN2 SLITRK3 RTN4R GUSB CDHR5 IL6R CHGA RIDA NISCH NANS ASAH2 GFRAL ARHGAP25 NDST1 ADAMTS5 JAG1 SEZ6L PRDX1 FAM20B APOA4 MMP8 VSIR FCGR2B PSMB4 COL9A1 CST3 AKR1C4 ANXA11 LIPN RNASE4 ART4 CLEC12A SARS2 CBR1 NSFL1C B4GALT6 NCR3 DCLK1 HSPG2 SERPINA12 CCL17 LDHA IL18BP TNFAIP6 F5 AIF1L DKK1 ACE LRP4 CA6 PIANP ESM1 GP6 SPINK6 PLA2G2A PLAU SIGLEC12 DDOST PPM1A PMEL SIGLEC14 PCSK7 B3GNT2 EBI3 TMEM190 LYN PDGFD RNASE1 ACP1 RETN CHAD SAT2 POGLUT3 CCDC126 TPST1 DNAJA4 MAN1C1 TMEM132B SPARCL1 PHPT1 LGMN SMPD1 CPXM1 HNRNPAB CXCL16 ALPG SFTPB ACTN1 F11 TCN2 PGAM2 CCL3 PDCD5 TALDO1 CASP3 ANXA5 CRP GGH GNPTG PLEKHA1 IGLL1 ECI2 MGP KLK8 CD68 CD209 ANTXR2 CD86 MANF TEPSIN HP GLIPR2 NCAN GPNMB PNKP PDCD6IP PCOLCE2 POMGNT2 TNFRSF10D TARS1 C11orf68 ALAD TIE1 CMPK1 GLTPD2 FAM177A1 GDI2 MANSC4 MINPP1 MAPK12 LEFTY2 PIP CST1 KRT1 VASN ATRN TMEM132C COL15A1 HS3ST3B1 SCGB3A1 AMBP MPO LGALS9 RNASE6 BPNT1 ENO3 PRSS57 TLR1 ATXN3 NAGPA DSC2 CBLN4 ENPP7 NEO1 FGFBP3 LBP TCL1A HAVCR2 ST3GAL1 NRP1 CRTAM SPHK1 PPIH RNASE2 SCG3 CD58 TPST2 INHBC EPHA4 SAA4 HADH CPOX ASL NETO1 KLK10 COL18A1 TPT1 PSG3 MAPKAPK2 KPNA6 MBL2 TBCB EGF CHIT1 THBS2 HIBCH STX7 S100A16 KIFBP CD109 SERPINB13 NCF1 LRPAP1 FETUB ADAMTS13 FCER2 CBLN1 PLEK RTP4 CD48 AMPD2 PRXL2A TLR3 MRC2 DBI BMP1 C1QC CPNE1 MXRA7 IRF3 RET GM2A RARRES2 NPTXR LRIG1 HGFAC THSD1 TBCE MDGA2 NAPA IGFBP3 C1QTNF5 PYGL HAPLN1 SPINK1 ESD CLEC4G PRKCA PEBP1 PFKM LUM TNR TPI1 TREML2 FBLN5 UCMA PLA2R1 FOLR2 APOH FAS AK2 MANEA TMEFF1 FKBP4 LANCL1 IDI2 SIRPB1 EFNA5 GZMK IGSF3 PRKCSH CCL23 SRGN ADH1A UNC5C ALPP UNC5B
Column: mmc5.xlsx-S4-Unnamed_1

Genes (1598): BOLA3 TRDMT1 PCSK7 NUDT9 IGFBP5 AFM MYZAP MATN3 REG1A WWOX PKP2 APOL1 CD58 SF3B4 PPP1R14A SIRPA DNAJB6 THG1L KRT5 APOE TMEM190 HBZ JAG1 CTSB AKR7A3 C1QTNF9 GLIPR1 POSTN ULK3 B4GALT7 COL6A1 C1R DLK1 ASPN SULT2A1 NAGK CDKN1B FCGR2B CD86 LIMA1 IGFBP6 SERPINB13 POLI ABLIM3 IGSF8 SYK SPINK4 IL1RN COL18A1 CRTAM NDST1 CBR1 IL10RB ALB HEBP1 SMAP1 BTN3A3 IL22 ARFIP1 ADGRF5 ICAM5 FCRLB PDGFRA DNAJB12 CD7 EVA1C LEAP2 LILRA5 IL9 CFD LEPR TREM2 APP COLEC12 FABP2 EVL ASL SEMA5A RRM1 SNPH RCN1 GSR LPO GBP1 PSAT1 CILP2 NCAM2 FLRT3 APLP2 INHBB B3GAT3 RAB31 CA11 PGLYRP3 CD55 OLFM1 PARVA DEFB4A LGALS3 SBDS CRNN HSF1 THSD1 DYNLL2 NADK TFF2 FUT3 PROK2 NDRG3 F2 CD46 MXRA7 ST8SIA6 DECR1 BET1L CBL BPHL CREG1 CD300A CNTNAP2 NPTX1 UCMA SEMA3E PEX14 HABP4 CRYZ C5 GPD1 CP IL22RA2 SERPINB8 LRP8 NOTCH3 MATN2 NT5E DPT MFNG PLCG2 APOH ALDH2 PLA2R1 SIRPB1 S100A4 ARG1 DMKN PPP2R5A S100A12 CCL8 CXCL10 QDPR SULT1A3 MAPKAPK2 GSTO1 GPC5 DCXR PTGFRN MAN1C1 EMILIN3 MAPK9 GFRAL REG3G NPPB IRAK4 POR OXT SIGLEC5 THYN1 PLAT IGFBP1 SCO2 ALDH3A1 TFF3 VEGFA CYB5R2 CRTAC1 SAA2 CHMP2B METAP1 TES HNRNPAB H6PD PPIE ADAM23 TRIM3 TMEM9 HS6ST1 GSTM1 CCL21 RAB1A B4GALT6 SERPINA3 HOMER2 CTSZ ERLEC1 GFER MVD CDNF SVEP1 EGF LRIG1 SLPI PLXNC1 FGF23 MMP12 NAGLU NMT2 HPCAL1 CD244 DPY30 PIP CLEC1B ROR2 NNMT IGFBP7 CEACAM8 DUSP28 CFHR1 TMEM132A DPP7 CYTL1 DNAJB14 LGR4 CD36 MAPK13 TNFSF12 CPA4 VPS26A LILRB1 HPSE CHRDL2 A4GALT NAPG MTHFSD CPQ PCSK2 FETUB CXCL11 ATP1B2 CHI3L2 ASPH NPTX2 NUCB1 CRYGD TWSG1 HAVCR1 AMIGO2 SCGB3A1 DSCAM IL2RA LGR5 ACP5 TNFSF14 SIGLEC6 PPIL1 CYB5A GP5 LCN2 BMP1 NID2 MRC2 MANF C1QC GAS6 ALDH3B1 CCM2 MMP1 ZG16B MAN2B2 NAP1L4 MMP13 FCN1 RSPO3 PNLIP TNFRSF17 DEFB1 ANXA1 FAM3B ACE GPN1 MGAT2 APOA5 ICOSLG STAMBPL1 DNAJC30 OGN PSME1 PLEKHA1 CASS4 VAV1 NQO1 CCDC126 COL6A3 CHIT1 RFESD CFHR2 RNASE6 GLO1 COCH KLK3 PDGFRL PPP1R1A VIT CETN3 MGAT4B GLRX2 SAT2 LAMC2 IGFALS CD4 SLITRK5 SELE CST7 CX3CL1 GLIPR2 CLSTN1 IL33R DEFB104A TEC CXCL6 APOF CD200R1 HDGF LIFR MSR1 ALDOC NOTCH1 PCSK9 TPSAB1 BRSK2 AOC2 SERPINC1 LILRB5 ANXA11 BPIFA2 KLK8 KREMEN1 CPOX HGFAC DNAJC10 SRGN CRELD1 RARRES2 DTX3L EPHA5 HADH AK1 JUND BDH2 CR1 NDE1 SRA1 CCL15 IL5RA POLM SDF2 SERPINA9 C1QL1 SERPINA12 PDE4A CST4 CRISPLD2 CLEC4G ENGASE INSR NLGN2 SRL C8G ARHGEF25 IRF3 CNRIP1 EFEMP1 RCAN1 PGLYRP2 SERPIND1 SLAMF7 HSPG2 CCL14 NSF RPN1 IFI16 DNAJB1 FAM20B ECM1 ADH1B GBP2 SPHK1 HGF ELMO1 PLEKHA7 MMP19 SUMO3 CA8 NQO2 NT5C3A DCTD CSF2RB PRPSAP1 CRHBP GMPR2 ICAM1 GSTT2B SYT11 UROD TCEA2 ANXA2 CCL25 CADM1 BTNL8 ARSK IFNGR1 LEFTY2 DTD1 TNFAIP8 TLR1 STAT6 NID1 LDHB INPP5B HMBS RAB22A ARPC1B NCAN HTATIP2 ARF4 ANKRD27 C9 ADAMTSL1 XPNPEP1 TREML2 BOLA1 NUDT12 CA1 FOLR2 SPOCK3 GZMB NCR1 SCUBE3 UBLCP1 FH LY75 SLAMF6 FGL2 SCIN CACNA2D3 ACADSB TSSC4 TNFRSF1A NRCAM CD33 FLII DARS2 ADAMTS5 NHEJ1 CHST4 KLK13 TNFSF15 OAF RTN4IP1 LRP4 GPNMB RBP7 PSMD9 NPDC1 A4GNT FGFBP1 RAB21 SMAD1 GNPNAT1 SPOCK2 COL10A1 MANEA FGFBP3 GAA MANBA FTCD MDGA2 APRT FN1 CLMP SOD3 BLVRB UBASH3B LRP11 CAT PLA2G7 BIN1 BPI EIF1AD DDT TIMP4 GCLM MAP2K1 MAP1LC3A PLXNA4 CST1 NELL1 ALKBH3 MAGI2 NT5C LAYN TMEM132D RFK FBP1 PTPN9 C6 CD59 BTC EBI3 A1BG SLITRK6 REG1B MTHFS PPCS QPCTL SELP PLCG1 CTSS STAT3 ZYX LZIC CPZ PIANP ANGPT2 CFHR3 SNUPN IL17RD HINT1 SERPINA5 MATN4 RAD23B GMPR PPA1 TCN1 UXS1 MYOC FABP1 TPSB2 AKR1C3 C1RL HS6ST3 SGK3 PLAUR EGFLAM OVCA2 ACAA1 CA6 F5 DSC2 BOC CSGALNACT2 GALP ERAP1 DNER CKMT1A ALCAM HYAL1 COL9A1 C7 ATRN S100A14 LUM UNC5C PRPSAP2 ST6GALNAC6 SH3BGRL2 PRTN3 LAP3 UNC5D BID DEFA5 HTRA1 PSG3 CELA2A STC1 PLA2G12B SERPINA11 GRN ESD ACYP2 CNTN5 COLEC11 XXYLT1 TMEM106A POFUT1 TNFRSF11B ERAP2 LRRTM2 TPST2 GLTPD2 GAS1 C3 SDF2L1 SLITRK3 RNASE1 LINGO1 FGF2 UGT1A6 LILRA4 GLCE GGPS1 FCGR2A SEMA3C MBL2 CD68 NME4 LGALS2 CD300C LANCL1 IL18R1 RGMB CSF1R ICAM4 CPNE1 DECR2 SEMA6B IL18RAP FAHD1 ANGPTL3 BCAT2 CST5 TAX1BP3 PROC GXYLT1 CHGB SFTPD ECH1 EPHB1 PAICS MMAB OMG PDGFRB ENO2 SCUBE1 S100A2 EPB41 SHMT1 SCGN CCL28 IGLON5 NPNT UGT1A1 TRIL DNAJB11 IGSF3 CA3 MSMB PRSS57 CCL16 PSG4 GALNT16 HPGDS PKDCC MAPRE2 MLN PRSS22 ACOT13 IL11RA PTPRS LRPAP1 GHR IL6ST DLK2 PENK GCKR CA10 PIP4K2A ENTPD5 WIF1 MARK3 KCNAB2 CFL2 F7 GRAMD1C PTPRU NCF1 ENPP6 CLEC12A ADM2 OLA1 CPM LGMN GZMA REN NAAA SMOC1 SPINK1 RIPK2 ACVRL1 SCARF1 TPP1 TINAGL1 NOTUM MAX MAPK8 S100A6 ANXA7 AGFG1 MRC1 VWC2 INHBA KL ISG15 GRAP2 CFH CNTN2 ARSA B4GALT1 BPIFB1 CEL LILRA6 BDNF UGDH RIGI PDGFD ACAT2 LILRB2 ENDOU GZMK SIGLEC14 MST1 OMD XRCC4 LRRC15 LIPN CLINT1 PRDX6 NTM HIBCH ZFAND1 CRIPTO PSME2 B3GALT6 CA13 INHBC LMAN2 ARHGAP25 CPN2 FCGR3A CBLN1 PPT1 KLK10 CHST9 PLG CCL11 PATE4 FKBP4 WFIKKN1 FOLH1 CAMP LRIG3 NUDCD3 IL12RB1 CTSV PF4V1 KLC1 SH3BP2 TMEM132B NEO1 PEAR1 FCRL1 DNAJA4 RSPO1 ADH7 CROT SERPINF1 MIF FAM20A SPINT1 ASIP DSG2 LYVE1 PDIA5 PDGFA CBR3 IL17RA GNMT TF MFGE8 QPCT SERPINA10 CDH17 ITLN1 DCTPP1 CALCOCO2 ART3 TG ASRGL1 ARRB1 CPLX1 ITPKA PYGL APOBEC3G KDR CASP3 SEZ6L LYZ TLR2 PDXK CD5L CCT5 COMT PSAP HAPLN1 TXNDC12 GSTA1 PLXND1 NRP2 STX7 LRRTM4 PTPN7 TNFSF8 TIMP2 FOLR3 TREML1 NEK7 MCL1 USP15 TEK USP8 CDHR5 CFI AP2A2 CDCP1 KLK14 IL36R PNLIPRP2 WFIKKN2 PTGES2 CNP CHST15 S100A7 SPINK2 NTRK2 SPON1 SECTM1 ANGPTL1 CTSH ARL3 KIRREL2 BCHE IDI1 MDGA1 C4BPA MYOM2 CCL18 GFRA1 ADI1 GSTZ1 PHPT1 IDUA IL7R PLXNB2 GGH ENO3 LSAMP GUCA2B FER SPINK6 GSTM4 PECR RECQL APOB UNC5B POGLUT1 MPO TGM2 NT5C2 CCL3 PNLIPRP1 AZGP1 IGF2R GNRH2 GNPTG ACADVL MUC16 CCL22 SWAP70 LTF OBP2B UBXN2B EIF2B1 PDCD5 CLSTN2 NTF3 C1QTNF5 CRADD MSMP TGFBR3 CNN1 CCL23 METTL24 PARK7 PDLIM1 PLTP LGALS4 ART4 TFRC RTN4R MPST TLL1 STARD5 EFNA5 ABO VIM MTHFD2 CD48 KNG1 GUK1 ASAH2 ACAN FMOD RBP5 ELANE HHIP FRZB KLK7 SMOC2 EPHA10 PDLIM4 TAPBPL RNPEP PEBP1 SEMA4C PCBD2 FGL1 BCAN ST3GAL1 ENPP5 ANXA4 ECI2 FLRT2 WFDC5 TREM1 PCYOX1 FHIT FABP4 RPIA DHX58 AMBP PRSS3 ADH4 DNAJB9 GZMM OLFM2 TSTD1 AHSG EFNB2 ALDH1A1 GPCPD1 P4HB SEMA6A POFUT3 TNFRSF21 HSD17B14 PGD TNFRSF19 PCSK1 TGM4 VWF TIE1 PILRA NFKB1 KIAA1549L SHANK3 CCDC134 CRP REG4 CDH5 ANXA5 PROS1 ADGRE2 ADH6 ENPP2 GSN KYNU GLUL PTHLH CLIC5 CXCL16 F11 PTGR1 SERPINB1 MCEE DPEP1 RNASE4 PMVK TNR BTD MTHFD1 IFIT3 LBP VTA1 CFHR4 SCARA5 FCRL3 MET TTL TAGLN LHB PDCD1LG2 TCN2 ADK IGFBP4 CPB1 PNKP FGR CAPN2 DUT CNTFR TXNDC5 TMEFF1 LYPLAL1 GP6 CSK ADH1A DBNL CTRB1 SPATA20 SHH GLRX3 PGP ANTXR2 NIT2 PCOLCE SRI TPM4 LTBP4 CTSD KIR2DL3 TESC FAM177A1 HTN3 MX1 PTGDS APOC1 CLEC3B CPXM1 IDI2 IDH1 OLR1 SERPINH1 CD72 CTSF ITIH5 ROBO1 SEPSECS HEXIM1 FBLN1 RNASET2 WFDC1 SFRP4 SIGLEC12 QSOX2 ISLR2 HSP90B1 ENTPD6 PLOD3 MANSC4 TGM3 SFTPB SH3GLB2 MCF2L GKN2 PREP AP1G2 DDX19B CALCB LDHA PLA2G2A CST3 SELL CHL1 GCA PSG5 CD274 GALNT13 SPHK2 GDF15 CHKB B3GNT2 IFNLR1 COL3A1 ITGA2 ADAMTSL2 EPHB2 MFAP2 CST2 PLXNA1 RTP4 CREB3L4 PTEN LAG3 DEF6 FKBP7 TIRAP GM2A ITIH4 NAGPA GPX7 ATOX1 LRP10 MGP GRHPR RALB BMPER ADAMTS13 NTN4 CTSO EPHA4 KPNA6 ASGR1 PCOLCE2 LILRA2 AGT PGM2 CRAT FOXO3 FUT5 PDHX CCL5 MMP8 MDK AGRN RMDN1 PPIH UST NUDT5 FGG HGD CD14 PDE5A PLEK ALDOB FCRL6 GATM THBS4 TBCE IL12B SEMA4D GC APOA1 TNFSF13B DNAJC17 IL17B FAS IVD PKLR GPC1 FCER2 HEXIM2 MIA FCN2 SLIT2 IGFLR1 TXNDC15 GP1BA TMEM132C LRRC4B HSPB1 THBS3 PCBD1 TSG101 PRSS27 PRDX1 CAPG SNAP29 FAM171A1 SFRP1 ENTPD1 PRSS1 CLPS CPLX2 ASF1A LY9 HDHD3 SMPD1 GUSB GABARAPL2 AKR1C4 CHI3L1 ENG ALAD PTN SMPDL3A NT5M ALOX15B SEMA4A APCS SCARF2 PGM1 LYPD3 ESM1 PYY NME2 HDHD2 IL1R1 PARP1 REG3A GFRA2 GREM2 IDO1 TPST1 LGALS3BP NLGN1 TFPI2 AMY1A GSTM3 CD209 CCL7 TMEM106B PMM2 PGLYRP1 SORCS1 ENPEP ACY1 NOG B4GALT2 NFASC ADAM22 HK2 XCL2 IGDCC4 DAPK2 PSG7 SDSL CBLN4 SPARCL1 PIGR CCNH VOPP1 MXRA8 NEGR1 CPB2 CXCL5 FAM171B PLAU ITIH1 IGF1R AMY2A COL6A2 FLT4 SPINK5 NCAM1 SHBG RPS6KA1 VTN TFPI RAB6B LECT2 CLN5 SELPLG CHST12 CHGA GREM1 NT5DC3 PTK7 TYRO3 IL1RAP PSG9 FCN3 KLK11 EPHA2 SEMA7A ADIPOQ PLOD2 MAPK12 MINPP1 INSL5 APOA4 SARS2 CINP TLR3 FKBP2 AOC1 CXCL12 KLKB1 MAPK3 MAN1A2 SNX1 PCDH9 GNPDA1 ACBD6 GPT PRSS2 PRCP ARL4D PMEL SPP1 CTRB2 NPW ENPP7 CNPY3 NPPA SORD CMPK1 SERPINE1 CXCL9 LCT CNDP1 PFKM CD200 MMP9 EDAR NBL1 MDH1 TP53I3 ITIH2 FGFR3 GSTP1 DLL1 NTNG1 SPINK7 CST6 NANS NPL GLRX BMP7 PNP ISOC1 FSTL3 MGAT1 CD109 OSMR DKK1 TIMP3 EFNA3 CR2 IBSP NUDT2 MAPRE1 AKR1B1 SLITRK1 RNASE3 VAT1 MPPED2 PDCD6IP SIGLEC7 RET SPINT3 UBE2F VWA1 IL20RA SERPINB5 ANGPTL4 LDLRAP1 CYB5D2 SCT FSTL1 TALDO1 FIS1 LMAN2L WBP2 NPTXR CCDC80 PCDH10 PRG3 FAM3D PCNP PDK1 SAR1A ETFA PGLS F13B REXO2 POMGNT2 DTD2 CDON IGFBP2 RHOC GAPDH IGLL1 CNTN1 NUDT1 STX8 FCRL4 RSPO4 SERPING1 LACRT EDIL3 DLL4 CHST11 ACADM EGFR HAPLN4 TGFBI LILRB3 FCGR3B CRABP2 ITIH3 PLD3 KLK12 MTRF1L IL6R APOC3 STIM1 MANSC1 PRKCSH IGFBP3 IL27RA UAP1 CRYBB1 FGFR1 SAA4 PTPRJ CRLF1 ESAM RELT IL16 CHRD MPG PPID PPIC NTRK3 HMGCS2 ST13 HP DKKL1 LOXL3 IL2RB VNN2 CTSE RGS18 F10 RBM17 COL2A1 HRG ASPRV1 FAM151A SNX8 AKR7A2 COMP FKBP1B MUSK UPP1 ACP1 DAPP1 ACAP2 LGALS9 ERBB3 THBS2 GDI2 RPE PAM NMB BCAM SIRPG TNFRSF1B GMDS IL15RA RBP1 PSMB4 MASP1 AKR1A1 SAA1 ARSB HAGH CLEC11A LCN1 DCLK1 BST1 MFAP4 VEGFC SPINT2 SERPINF2 UBE2C FAIM RRM2B TXNL4B C1orf198 MYBPC1 TIMD4 PRKCA VWA2 ACAT1 MMP10 CRISP2 COLGALT1 NMRAL1 TNFAIP3 OLFML3 RGMA POMC DPEP2 KIR2DL4 PF4 RNASE2 DNAJB4 RARRES1 DBI ANG CCS TCL1A COLEC10 DDX19A HAVCR2 MMP16 EGLN1 CACYBP FAP PXDN SIGLEC1 GPX1 ADH5 HEXB HSPA13 PRKCB ECHS1 ACP6 PSAPL1 GSS LRRC32 FAH DDOST EPHA1 CFHR5 SERPINA1 G3BP1 PRSS8 VASN LCP1 ARB2A SIAE NRP1 APOL3 CD8A KLB UROS BPNT1 TAGLN2 CNTN4 AMY2B PSMB1 TNFAIP6 FBP2 BCL10 ATXN3 IHH C1QTNF3 FSTL4 SERPINE2 FASN ITPA GRAP HBQ1 COL1A1 ANGPT1 C1S ST3GAL6 COL15A1 EPHB6 CSRP1 TIGIT TBCB MMP7 SCG3 NTN1 TFF1 IL1R2 SPON2 FBLN5 ALDH6A1 PI3 RETN ADH1C MMP2 EPHB4 KRT1 SERPINA4 FJX1 S100A16 APMAP AIF1L CCL17 SIGLEC9 PPA2 CMBL GOLM1 ROR1 DTYMK DKK3 TAC1 SEMA3G WFDC2 IFNAR1 PDCD6 TNC YWHAB FUT8 GNLY B3GNT8 RBP4 SH3BGRL3 AGRP CD177 CD160 EPO HMOX1 CXCL1
Column: mmc6.xlsx-S5-Unnamed_1

Paper: PMC11233907 (part 1 of 2)
